Paper: PMC11902974
Gene lists read by software from the paper's tables and supplementary files (Rummagene). Names were converted to human gene symbols, whatever the organism studied; row order is not kept.

Column: medi-104-e41653.nxml-Table_1-Abbreviation
Genes (9): CTSF, CTSZ, CTSE, CTSB, CTSL, CTSH, CTSS, CTSO, CTSG
